Source: Rummagene, which extracts columns of genes from supplementary tables. Genes are given as human symbols even where the study used another organism, and not in the table's order.

Genes (2267): A2M, A4GALT, AAAS, AAGAB, AAMDC, AARS1, ABCE1, ABCF1, ABCG1, ABHD12, ABHD17A, ABHD17C, ABHD2, ABI1, ABI2, ABL2, ABLIM1, ACAA1, ACAA2, ACADVL, ACAP2, ACAT1, ACBD5, ACIN1, ACLY, ACOT13, ACOT7, ACOT9, ACOX1, ACP1, ACTG1, ACTN4, ACTR10, ACTR1A, ACTR1B, ACTR3, ACVR2B, ADAM17, ADD3, ADGRE5, ADI1, ADIPOR1, ADISSP, ADM, ADNP, ADPGK, ADPRS, ADSL, ADSS2, AFAP1L1, AFDN, AFG3L2, AGBL5, AGFG2, AGGF1, AGO2, AGPAT2, AGPS, AHCY, AHNAK, AIMP1, AIMP2, AIP, AK1, AK2, AK3, AKAP9, AKR7A2, ALDH1A1, ALDH7A1, ALDH9A1, ALG13, ALG14, ALG3, ALKBH7, ALMS1, AMD1, AMZ2, ANAPC11, ANAPC13, ANAPC15, ANGEL2, ANKRD1, ANKRD11, ANKRD13A, ANKRD17, ANKRD26, ANKRD39, ANKRD40, ANKRD55, ANXA11, ANXA4, ANXA5, ANXA6, ANXA7, AOPEP, AP1AR, AP1M1, AP1S1, AP1S2, AP2A2, AP2B1, AP3D1, APBB2, APLP2, APOL2, APP, ARAF, ARF4, ARGLU1, ARHGAP18, ARHGAP24, ARHGDIB, ARHGEF1, ARHGEF12, ARHGEF28, ARID1A, ARID3A, ARID4A, ARID5B, ARL2, ARL2BP, ARL3, ARL4A, ARL4C, ARL6IP1, ARL6IP4, ARL6IP5, ARL6IP6, ARL8A, ARMCX3, ARPC1A, ARPC2, ARPC5, ARPC5L, ARRB1, ASAH1, ASB9, ASCC2, ASF1B, ASPH, ASPM, ATAD2, ATAD5, ATE1, ATF7, ATG101, ATG12, ATG3, ATG4B, ATP11B, ATP11C, ATP1A1, ATP1B1, ATP2A2, ATP5F1B, ATP5IF1, ATP5MC1, ATP5MK, ATP5PF, ATP5PO, ATP6AP1, ATP6V0E1, ATP6V0E2, ATP6V1A, ATP6V1E1, ATP6V1G1, ATP6V1H, ATPAF2, ATRX, ATXN2, ATXN2L, ATXN7L3, ATXN7L3B, AURKA, AVEN, AXL, B2M, B3GAT3, B3GNT5, B4GALT1, B4GALT3, B4GALT5, BANF1, BAX, BAZ1A, BAZ2B, BBC3, BBIP1, BCAR1, BCAS2, BCL10, BCL2L1, BCL2L2, BCL7C, BDP1, BECN1, BET1, BFAR, BFSP1, BGN, BIN1, BIRC6, BLMH, BLOC1S1, BLOC1S4, BLOC1S6, BLVRB, BMAL2, BMP2K, BMP4, BMPR2, BMX, BNIP3L, BOLA3, BORCS6, BORCS8, BRCA1, BRCC3, BRD3, BRI3, BRK1, BRMS1, BSDC1, BSG, BTBD6, BTG3, BUB3, BZW1, C12orf57, C19orf33, C19orf53, C1QBP, C1orf115, C1orf122, C1orf159, C1orf50, C1orf52, C4orf46, C5orf24, C6orf141, C6orf62, C6orf89, C8orf58, C9orf78, CA2, CACYBP, CALCOCO2, CALM2, CALR, CAMSAP2, CAMTA1, CANT1, CAPG, CAPN1, CAPN2, CAPN7, CAPZA1, CARD16, CARM1, CARNMT1, CARS1, CASKIN2, CASP8AP2, CAST, CAV1, CAVIN2, CAVIN3, CBR4, CBX1, CBX6, CC2D1A, CCDC112, CCDC137, CCDC14, CCDC167, CCDC25, CCDC28A, CCDC50, CCDC59, CCDC6, CCDC71L, CCDC85B, CCDC92, CCN1, CCN2, CCNB2, CCNC, CCND3, CCNDBP1, CCNE2, CCNG1, CCNL2, CCNQ, CCNYL1, CCPG1, CCS, CCSER2, CCT3, CCT4, CCZ1B, CD151, CD164, CD2BP2, CD36, CD40, CD59, CD63, CD74, CDC20, CDC25B, CDC37, CDC40, CDC42, CDC42BPB, CDC42EP5, CDC73, CDCA7L, CDH13, CDH5, CDIPT, CDK1, CDK12, CDK16, CDK2AP2, CDK4, CDK5RAP3, CDK6, CDKN1A, CDKN1C, CDKN2A, CDKN2C, CDKN2D, CDKN3, CDS2, CDT1, CEACAM1, CEBPB, CENPB, CENPF, CENPK, CENPV, CENPW, CEP290, CEP55, CEP89, CEPT1, CETP, CFAP298, CFAP68, CFAP97, CFL2, CGGBP1, CHAF1B, CHAMP1, CHCHD3, CHCHD7, CHD1L, CHD3, CHEK1, CHIC2, CHID1, CHKA, CHMP1A, CHMP1B, CHMP6, CHP1, CHST14, CHTOP, CIAO1, CIAO2A, CIAPIN1, CIB1, CIBAR1, CIRBP, CIRSR, CITED2, CKAP2, CKLF, CKS2, CLCN3, CLDN11, CLDN5, CLEC14A, CLEC2B, CLIC4, CLK3, CLN6, CLN8, CLPX, CLSPN, CLSTN1, CLTC, CMC2, CMSS1, CMTM6, CNDP2, CNIH1, CNN2, CNOT6, CNOT6L, CNOT9, CNRIP1, COA1, COA3, COA5, COA6, COA7, COASY, COIL, COL18A1, COL8A1, COMMD10, COMMD2, COMMD3, COMMD4, COMMD7, COMMD8, COMT, COPE, COPS6, COPS9, COQ4, COQ5, CORO1B, CORO1C, COX10, COX17, COX4I1, COX5B, COX6C, COX7A1, COX7A2L, COX7B, COX7C, COXFA4, CPNE1, CPNE3, CPSF4, CRACR2B, CREB3L2, CRELD2, CREM, CRIM1, CRIPT, CRK, CRLS1, CRTAP, CRTC2, CRYL1, CRYZL1, CSE1L, CSGALNACT1, CSK, CSNK2A1, CSNK2A2, CSNK2B, CST3, CSTF3, CSTPP1, CTCF, CTDNEP1, CTDSP1, CTDSPL, CTHRC1, CTNNB1, CTNNBIP1, CTSA, CTSB, CTSL, CTSZ, CTTN, CUEDC1, CUEDC2, CUL4A, CUTC, CWC15, CWC27, CYB561A3, CYB5D2, CYB5R1, CYBA, CYCS, CYFIP1, CYTH2, DAD1, DAXX, DAZAP1, DBN1, DBNL, DCAF10, DCAF7, DCAKD, DCBLD2, DCTN2, DCTN3, DCUN1D1, DCUN1D5, DCXR, DDA1, DDAH1, DDB1, DDB2, DDHD2, DDIT4, DDOST, DDX1, DDX10, DDX17, DDX19A, DDX19B, DDX39A, DDX42, DDX50, DDX52, DDX54, DDX55, DEAF1, DEK, DELE1, DENND10, DENND1A, DENR, DEPP1, DERA, DERL1, DESI1, DEXI, DGLUCY, DHFR, DHRS3, DHRSX, DHX29, DHX33, DHX36, DHX57, DHX9, DIAPH3, DIMT1, DIPK2B, DKC1, DLC1, DLD, DLST, DMAC1, DMTN, DNAJB1, DNAJB12, DNAJB4, DNAJB6, DNAJC1, DNAJC10, DNAJC15, DNAJC19, DNAJC3, DNAJC30, DNAJC8, DNAJC9, DNASE2, DNPH1, DNTTIP2, DOCK9, DPH5, DPH7, DPM2, DPP8, DPY30, DPYSL2, DR1, DRAM2, DRAP1, DRC8, DRG1, DSN1, DTD1, DTL, DTYMK, DUSP1, DUSP22, DUSP3, DUSP4, DUSP5, DUSP7, DUT, DVL1, DVL2, DYNLL1, DYNLRB1, DYRK4, E2F3, EAPP, EBP, EBPL, ECH1, ECHDC1, ECI1, ECI2, EDF1, EDN1, EEF1D, EEF1E1, EFEMP1, EFEMP2, EFNA5, EFNB1, EGFL7, EHD2, EIF1AX, EIF2A, EIF2AK2, EIF3E, EIF3G, EIF3H, EIF3J, EIF4B, EIF4E, EIF4E2, EIF4EBP2, EIF4G1, EIF4H, EIF5A, EIF5B, EIPR1, ELAVL1, ELF1, ELK4, ELOVL1, ELP5, ELP6, EMC10, EMC3, EMC6, EMC8, EMCN, EMD, EMP1, EMP2, ENG, ENO2, ENOPH1, ENY2, EPB41L2, EPHA2, EPHX1, EPN1, EPRS1, EPS8L1, ERAP1, ERCC1, ERG, ERGIC2, ERGIC3, ERH, ERICH1, ERN1, ESD, ESM1, ESS2, ESYT1, ETFA, ETFB, ETHE1, ETNK1, ETNK2, ETS1, EVA1B, EWSR1, EXD3, EXOSC10, EXOSC8, EXT2, EYA3, EZH2, EZR, F2R, FABP4, FABP5, FADS2, FAHD2A, FAHD2B, FAIM, FAM107B, FAM111B, FAM120AOS, FAM162A, FAM168A, FAM171A1, FAM174C, FAM204A, FAM20C, FAM229B, FAM32A, FAM3A, FAM3C, FAM76B, FAM89B, FANCD2, FARSB, FASN, FASTKD3, FBH1, FBLIM1, FBXL15, FBXO22, FBXO25, FBXO30, FBXO5, FBXO7, FBXO9, FBXW11, FBXW5, FCGRT, FDFT1, FDX1, FDXR, FEN1, FERMT3, FEZ1, FEZ2, FGFR1, FHL1, FHL2, FHL3, FJX1, FKBP11, FKBP1B, FKBP2, FKBP3, FKBP5, FKBP9, FLNA, FLNB, FLOT2, FLRT2, FNBP1, FNDC3A, FOS, FOXC2, FOXO3, FOXP1, FRG1, FRMD4A, FRY, FSAF1, FST, FSTL1, FTH1, FTL, FTSJ1, FUCA2, FUS, FUZ, FXN, FYN, FYTTD1, G3BP1, G3BP2, G6PC3, GAB3, GABARAP, GABARAPL2, GABPA, GABPB1, GADD45A, GAK, GALNT1, GALNT18, GAMT, GAS2L1, GASK1B, GBGT1, GBP1, GCA, GCAT, GCC2, GCHFR, GCLM, GDI2, GEMIN6, GET3, GFER, GFRA1, GFUS, GID4, GIGYF2, GIMAP4, GIMAP7, GIMAP8, GINS2, GIPC1, GLB1, GLG1, GLIPR2, GLMP, GLRX5, GLT8D1, GLUD1, GMFG, GMNN, GMPR2, GNAI3, GNB1, GNG11, GNG5, GNG7, GNL3, GNPNAT1, GNS, GOLGA7, GOLGB1, GOLIM4, GOPC, GPAA1, GPANK1, GPATCH4, GPATCH8, GPI, GPIHBP1, GPN3, GPX8, GRAMD2B, GRAP, GRB10, GRB2, GRHPR, GRK6, GRN, GRSF1, GSK3A, GSN, GSTK1, GSTM3, GTF2A2, GTF2F1, GTF2H5, GTF3C5, GTF3C6, GTPBP6, GUCD1, GUK1, GXYLT1, H1-10, H1-2, H2AZ1, H2AZ2, H3-3B, H4C3, HACL2, HADHB, HAGH, HAPSTR1, HAUS1, HBEGF, HBP1, HDAC1, HDAC2, HDAC3, HDGF, HDLBP, HEBP2, HECTD1, HEG1, HELLS, HERC1, HERC2, HERPUD1, HES1, HHEX, HID1, HIF1A, HIGD2A, HIKESHI, HINFP, HLA-A, HLA-B, HLA-C, HLA-E, HM13, HMBS, HMG20B, HMGN1, HMGXB3, HMOX2, HNRNPAB, HNRNPC, HNRNPF, HNRNPH1, HNRNPH3, HNRNPR, HNRNPU, HNRNPUL1, HNRNPUL2, HOMER3, HOXB6, HOXB7, HOXB9, HOXD1, HOXD9, HPS1, HRAS, HSD17B12, HSF1, HSP90B1, HSPA4, HSPA5, HSPB1, HSPD1, HSPE1, HSPH1, HTATSF1, HUWE1, HYAL1, HYI, IBTK, ICAM2, ICE2, ID1, ID3, IDH3G, IDI1, IER2, IFI16, IFI6, IFITM2, IFITM3, IFNAR1, IFNGR1, IFNGR2, IFT20, IFT22, IFT43, IGFBP4, IGFBP7, IK, IKBIP, IL10RB, IL32, IL6ST, ILF2, ILF3, ILK, IMPDH1, IMPDH2, INKA1, INO80C, INPP5F, INTS9, IP6K2, IPO9, IQGAP1, IQSEC1, IRAK1, IRF2BP2, IRF3, ISCA1, ISCA2, ISG20, ISY1, ITFG1, ITGA6, ITGAE, ITGAV, ITM2B, ITPA, ITSN2, IWS1, JAK1, JARID2, JCAD, JOSD2, JTB, JUNB, JUND, JUP, KANK3, KARS1, KAT7, KATNAL1, KATNBL1, KCMF1, KCTD12, KDM1A, KDM2B, KDSR, KEAP1, KHDRBS1, KHDRBS3, KIAA0232, KIAA1328, KIF1C, KIF20A, KIF22, KIFC1, KLC1, KLHDC10, KLHDC2, KLHL7, KMT2A, KMT2B, KMT2C, KMT2E, KMT5B, KPNA4, KRAS, KRIT1, KRT8, KRTCAP2, KXD1, KYAT1, LAMB1, LAMB2, LAMC1, LAMP2, LAMP3, LAMTOR1, LAMTOR3, LAMTOR5, LAPTM4A, LAPTM5, LARP7, LARS1, LAYN, LCMT1, LDB2, LDHB, LDLR, LDOC1, LEPR, LEPROT, LEPROTL1, LETMD1, LGALS3, LGALS8, LGALS9, LIFR, LIG1, LIMA1, LIMD2, LIN7C, LIPA, LMAN2, LMO4, LONP2, LPCAT3, LRCH4, LRMDA, LRPAP1, LRR1, LRRC1, LRRC20, LRRC41, LRRC45, LRRC58, LRRC75A, LRRFIP2, LSM10, LSM5, LUC7L2, LUZP1, LXN, LY6E, LY96, LYPLA2, LYRM1, LYSMD2, LZIC, MACO1, MAGED1, MAGED2, MALSU1, MALT1, MAML2, MANBAL, MAP1B, MAP1LC3A, MAP1LC3B, MAP1S, MAP2K2, MAP3K3, MAP4K4, MAP4K5, MAPDA, MAPK14, MAPK1IP1L, MAPK3, MAPKAPK5, MARK3, MARK4, MAX, MAZ, MBD3, MBNL1, MBOAT2, MBOAT7, MCAT, MCFD2, MCM7, MCTS1, MCUB, MDFI, MDM4, ME2, MED10, MED19, MED28, MED30, MED31, MEF2C, METAP2, METRN, METTL5, METTL8, MFAP1, MFNG, MGAT1, MGMT, MGP, MGST1, MGST2, MIB2, MICOS10, MICU1, MID1, MIEF1, MIF, MIF4GD, MIMS1, MKI67, MKKS, MLF2, MLLT10, MLLT11, MLXIP, MMADHC, MMS19, MND1, MOB4, MON1A, MORF4L1, MOSMO, MOSPD3, MPC1, MPDU1, MPDZ, MPHOSPH6, MPHOSPH8, MPHOSPH9, MPP1, MPRIP, MPZL1, MRPL14, MRPL19, MRPL2, MRPL21, MRPL27, MRPL28, MRPL33, MRPL35, MRPL4, MRPL41, MRPL42, MRPL43, MRPL49, MRPL51, MRPL52, MRPL57, MRPS16, MRPS17, MRPS18A, MRPS18B, MRPS2, MRPS21, MRPS26, MRPS27, MRPS28, MRPS35, MRPS5, MRTO4, MSH6, MSRA, MSRB1, MSRB3, MT-CO1, MT-CYB, MT-ND2, MT-ND4L, MT-ND5, MT-ND6, MT2A, MTCH1, MTCH2, MTF2, MTG2, MTHFD1L, MTIF2, MTIF3, MTPN, MTRF1L, MTSS1, MVB12A, MVK, MYADM, MYBL2, MYCBP, MYCBP2, MYCT1, MYD88, MYDGF, MYG1, MYL12A, MYL12B, MYL6, MYL9, MYO19, MYO1B, MYO1D, MYOF, MZT2B, NAA10, NAA50, NAA60, NAAA, NABP2, NADK, NADSYN1, NAGK, NANS, NASP, NCAPG2, NCBP2, NCBP3, NCOA5, NDUFA1, NDUFA11, NDUFA13, NDUFA6, NDUFA9, NDUFAB1, NDUFAF3, NDUFAF6, NDUFB1, NDUFB11, NDUFB4, NDUFB6, NDUFB7, NDUFB8, NDUFB9, NDUFC2, NDUFS2, NDUFS5, NDUFS6, NDUFS7, NECAP2, NECTIN2, NECTIN3, NEDD9, NELFB, NELFE, NES, NEXN, NFATC3, NFKBIA, NFKBIL1, NHSL1, NIBAN2, NIFK, NIN, NIPA2, NIPSNAP2, NIPSNAP3A, NKTR, NMRK1, NMT2, NNMT, NNT, NOB1, NOC3L, NOL6, NOL7, NOL9, NOP16, NOP53, NOP58, NOPCHAP1, NOSIP, NOTCH1, NOTCH4, NPAS2, NPC2, NPDC1, NPHP4, NR2C2AP, NR2F1, NR2F2, NRP2, NSD1, NSD2, NSMCE4A, NSRP1, NSUN5, NSUN6, NT5C3B, NT5DC3, NTAN1, NTN4, NUAK1, NUCB2, NUCKS1, NUCLEOLIN, NUDC, NUDT14, NUDT16L1, NUDT3, NUDT8, NUDT9, NUMB, NUMBL, NUP62, NUS1, NXT1, OAF, OARD1, OCIAD1, ODC1, ORAI3, ORC6, ORMDL1, ORMDL2, OS9, OSBPL5, OSBPL8, OSTC, OTUB1, OTUD4, OTUD5, OXA1L, P4HB, PABPC1, PABPN1, PACC1, PAF1, PAFAH1B1, PAICS, PAIP1, PAK2, PALD1, PALM, PALMD, PANK2, PANK3, PAQR8, PARK7, PARP4, PARVA, PAWR, PAXX, PBRM1, PCGF2, PCLAF, PCMT1, PCMTD1, PCNA, PCSK7, PDCD10, PDCD2, PDCD6IP, PDE8A, PDHB, PDHX, PDIA3, PDIA4, PDIA6, PDK1, PDLIM1, PDLIM3, PDPN, PDS5A, PDZD11, PECAM1, PEMT, PEPD, PET100, PEX16, PFKP, PFN1, PGAP4, PGD, PGLS, PGM3, PHACTR4, PHAX, PHB1, PHC2, PHF11, PHF20L1, PHF23, PHKB, PHKG1, PHLDA2, PHLDA3, PHPT1, PHYKPL, PICALM, PIEZO1, PIEZO2, PIGF, PIGS, PIGT, PIGX, PIK3C2A, PIN4, PIP4P1, PLAUR, PLCD3, PLD3, PLEKHA1, PLEKHA3, PLEKHA5, PLEKHA8, PLIN3, PLK1, PLK2, PLOD2, PLOD3, PLPP1, PLPP5, PLS3, PLSCR1, PLSCR4, PMAIP1, PML, PMP22, PMPCB, PNP, PNPLA2, PNPLA4, PNPLA6, PNRC1, PODXL, POLR1D, POLR2C, POLR2E, POLR2F, POLR2I, POLR2J, POLR2M, POLR3GL, POMP, POP4, POP7, POR, PPA1, PPARG, PPDPF, PPIB, PPIC, PPIG, PPIH, PPIL1, PPM1F, PPP1CB, PPP1CC, PPP1R14B, PPP1R15A, PPP1R18, PPP1R2, PPP1R8, PPP2CB, PPP2R3C, PPP4C, PPT1, PRAF2, PRC1, PRCP, PRDX2, PRDX3, PRDX4, PRDX6, PREB, PRELID2, PRELID3B, PREX2, PRKAR2B, PRKCH, PRKCSH, PRKDC, PRKX, PRMT2, PROCR, PROX1, PRPF38B, PRPF4, PRPF6, PRPF8, PRPS1, PRPSAP1, PRR11, PRR13, PRR14, PRR4, PRRC2A, PRSS23, PRXL2A, PSAP, PSENEN, PSIP1, PSMA5, PSMB1, PSMB2, PSMB3, PSMB4, PSMB6, PSMB7, PSMB9, PSMD10, PSMD12, PSMD4, PSMD7, PSMD9, PSME3, PSME3IP1, PSMG1, PSMG4, PTBP3, PTCD3, PTGES2, PTGES3, PTGR1, PTMA, PTP4A2, PTP4A3, PTPA, PTPN14, PTPRE, PTPRS, PTTG1, PTTG1IP, PTX3, PUDP, PUM3, PXDN, PXMP2, PYCARD, PYCR2, PYCR3, PYGB, PYGL, QDPR, QTGAL, QTRT1, R3HDM2, RAB10, RAB11A, RAB11B, RAB15, RAB18, RAB2A, RAB32, RAB4B, RAB7A, RAB8A, RAB9A, RABAC1, RABEP1, RABGGTB, RABIF, RABL6, RAD1, RAD21, RAD23A, RAD50, RALB, RAMAC, RAMP2, RAMP3, RANGRF, RAP2A, RARG, RARS2, RASSF7, RB1CC1, RBFA, RBIS, RBL2, RBM10, RBM15B, RBM17, RBM23, RBM3, RBM5, RBM8A, RBP1, RCAN1, RCC1, RDH11, RDX, RECK, RECQL, REEP3, REEP5, RELA, RER1, RETREG2, REXO2, RFLNB, RFX1, RFXANK, RGCC, RGL2, RHOA, RHOBTB3, RHOQ, RHOT2, RIC8A, RIF1, RING1, RIPK2, RIPOR1, RITA1, RMDN1, RMND5B, RNASEH2A, RNASEH2B, RNF114, RNF115, RNF130, RNF135, RNF138, RNF141, RNF145, RNF152, RNF167, RNF181, RNF213, RNF216, RNF217, RNF26, RNF34, RNF5, RNMT, RNPEP, RNPEPL1, RNPS1, ROBO4, ROCK1, ROMO1, RPA1, RPAIN, RPL17, RPL22L1, RPL23, RPL3, RPL31, RPL36, RPL39L, RPL7L1, RPLP0, RPN1, RPS14, RPS19, RPS19BP1, RPS26, RPS6KA3, RPTOR, RRBP1, RRP7A, RSBN1L, RSL1D1, RSRP1, RSU1, RTCB, RTF1, RTL8A, RTL8B, RTN3, RUSF1, RWDD4, S100A11, S100A13, S100A4, SAC3D1, SAE1, SAFB, SAFB2, SAMD1, SAMM50, SAP18, SAR1A, SARAF, SAT1, SBDS, SCAF11, SCAMP1, SCAMP4, SCAND1, SCARA3, SCARB2, SCCPDH, SCN1B, SCP2, SCRN1, SDAD1, SDF2, SDF2L1, SDF4, SDHA, SDHAF2, SDR39U1, SEC11A, SEC14L1, SEC22B, SEC23IP, SECISBP2, SELENOM, SELENON, SELENOS, SEMA6B, SEPHS1, SERINC2, SERPINB1, SERPINB9, SERPINE1, SERTAD2, SET, SETD3, SETDB1, SF1, SF3B1, SGO2, SGPL1, SH3BP5, SH3D19, SH3GL1, SH3GLB2, SHB, SHE, SHFL, SHISA5, SIL1, SINHCAF, SIRT2, SIVA1, SIX5, SKAP2, SKIDA1, SKP2, SLC12A2, SLC12A9, SLC14A1, SLC15A4, SLC16A3, SLC1A5, SLC20A2, SLC22A23, SLC25A10, SLC25A11, SLC25A19, SLC25A33, SLC25A39, SLC25A4, SLC25A44, SLC25A5, SLC2A4RG, SLC30A3, SLC35A4, SLC35B1, SLC35C1, SLC35F6, SLC35G1, SLC38A10, SLC38A2, SLC39A3, SLC41A3, SLC45A4, SLC52A2, SLC61A1, SLC66A2, SLC71A1, SLC9D1, SLMAP, SLTM, SMAGP, SMAP1, SMARCA4, SMARCC1, SMARCD1, SMARCD2, SMC2, SMC3, SMIM20, SMIM26, SMIM29, SMIM30, SMIM7, SMIM8, SMOX, SMPD2, SMYD2, SMYD4, SNAP47, SNCG, SND1, SNRNP200, SNRNP27, SNRNP40, SNRPA, SNRPA1, SNRPB2, SNRPC, SNRPD2, SNRPD3, SNUPN, SNW1, SNX12, SNX18, SNX2, SNX5, SOCS2, SOCS3, SOCS4, SOD1, SON, SORBS2, SORBS3, SOX17, SOX18, SOX4, SOX7, SP100, SPAG7, SPAG9, SPARC, SPART, SPATA20, SPATS2L, SPCS1, SPCS3, SPG21, SPG7, SPHK1, SPPL2A, SPR, SPSB1, SPSB3, SPTAN1, SQLE, SQOR, SQSTM1, SRD5A3, SREBF2, SREK1, SREK1IP1, SRI, SRP68, SRP9, SRPX, SRRM1, SRRM2, SRSF1, SRSF11, SRSF4, SRSF5, SRSF6, SRSF7, SS18L2, SSBP1, SSBP4, SSR1, SSR2, SSR4, SSRP1, ST13, ST3GAL1, STAG2, STAP2, STARD7, STAT3, STAU1, STIM2, STK16, STK17A, STK24, STK38L, STMN1, STMP1, STOM, STRADB, STT3A, STX10, STX12, STX16, STXBP1, STXBP2, SUB1, SUCLA2, SUCLG1, SUDS3, SULT1C4, SUMO3, SUN1, SUPV3L1, SURF1, SURF4, SUZ12, SVBP, SVIP, SWAP70, SWI5, SYNM, SYPL1, SYS1, SYT1, SYTL4, SZRD1, TACC1, TADA1, TADA3, TAF12, TAF13, TAF15, TAF6, TAF9, TALDO1, TAOK2, TAOK3, TAP1, TAPBP, TARDBP, TARS1, TARS3, TAX1BP3, TBC1D22A, TBC1D4, TBC1D5, TBC1D7, TBCB, TBL1XR1, TBXA2R, TCAIM, TCEAL3, TCEAL4, TCF19, TCF4, TCF7L1, TCTN2, TCTN3, TDG, TEAD4, TERF2IP, TEX30, TFB1M, TFDP2, TFG, TFPI, TFPI2, TFPT, TGFB1I1, TGIF1, TGM2, TGS1, THAP4, THAP5, THOC2, THOP1, THRA, THSD1, TIE1, TIMM10, TIMM10B, TIMM13, TIMM23, TIMM50, TIMM8A, TIMM9, TIMP1, TIMP2, TIMP3, TINAGL1, TINF2, TJP2, TLK1, TM2D1, TM4SF1, TM4SF18, TMA16, TMA7, TMC6, TMCO1, TMED1, TMED10, TMEM106C, TMEM109, TMEM11, TMEM116, TMEM121, TMEM123, TMEM126A, TMEM126B, TMEM135, TMEM141, TMEM14A, TMEM14B, TMEM14C, TMEM160, TMEM18, TMEM184B, TMEM203, TMEM204, TMEM208, TMEM214, TMEM242, TMEM245, TMEM248, TMEM255B, TMEM256, TMEM263, TMEM39B, TMEM44, TMEM50A, TMEM59, TMEM60, TMEM69, TMEM70, TMEM97, TMOD3, TMPO, TMSB4X, TMUB1, TMX1, TNFRSF12A, TNFRSF1A, TNFSF10, TNFSF12, TNPO1, TNRC6A, TNRC6B, TOLLIP, TOMM20, TOMM22, TOP2A, TOP2B, TOR3A, TP53, TP53I3, TPD52L2, TPR, TPRA1, TPRKB, TPX2, TRA2A, TRA2B, TRABD, TRADD, TRAF7, TRAK2, TRAP1, TRAPPC4, TRAPPC6A, TRIAP1, TRIB3, TRIM25, TRIM26, TRIM27, TRIM38, TRIM4, TRIM44, TRIM5, TRIM8, TRIOBP, TRIP13, TRIP6, TRIR, TRPC4AP, TRPM7, TRUB2, TSC22D1, TSEN34, TSFM, TSN, TSPAN12, TSPAN18, TSPAN3, TSPO, TSPYL1, TSR1, TSR3, TTC19, TTC3, TTF1, TTYH3, TUBB2B, TUBB3, TUBB4B, TUBB6, TUG1, TXN2, TXNDC11, TXNIP, TXNRD1, TXNRD2, TYK2, TYMP, TYMS, TYW5, UBA2, UBA3, UBAC1, UBC, UBE2A, UBE2C, UBE2D2, UBE2E3, UBE2F, UBE2G1, UBE2G2, UBE2J2, UBE2L6, UBE2M, UBE2Q1, UBE2S, UBL4A, UBL7, UCHL1, UCHL3, UCKL1, UGP2, UNC119, UNC50, UNK, UPF2, UPF3B, UQCC2, UQCC3, UQCR10, UQCR11, UQCRC1, UQCRC2, UQCRFS1, URM1, UROS, USB1, USO1, USP13, USP15, USP16, USP34, USP48, USP5, UTP11, UTP15, UTP4, VAMP5, VAPA, VAT1, VBP1, VCF1, VCF2, VCL, VDAC1, VDAC2, VDAC3, VEZT, VIM, VKORC1, VKORC1L1, VMA21, VMA22, VMP1, VPS26B, VPS28, VPS29, VPS36, VPS37B, VPS39, VPS4A, VPS51, VPS72, VTI1B, VWF, WAC, WAPL, WASHC3, WASHC4, WBP11, WBP2, WBP4, WDR1, WDR13, WDR26, WDR33, WDR43, WDR45, WDR73, WDR76, WDR83OS, WDSUB1, WHAMM, WIZ, WTAP, WWC2, WWP1, WWTR1, XBP1, XPNPEP3, XRCC2, XXYLT1, YAF2, YARS1, YARS2, YBX1, YBX3, YES1, YIF1A, YIF1B, YIPF2, YIPF3, YIPF4, YPEL2, YPEL5, YTHDF3, YWHAE, YWHAG, ZBED11, ZBTB1, ZBTB7A, ZC3H15, ZC3H18, ZCCHC10, ZCCHC7, ZDHHC16, ZDHHC6, ZDHHC7, ZFAND1, ZFAND2B, ZFP36L1, ZFP36L2, ZFR, ZFTRAF1, ZFYVE16, ZFYVE19, ZKSCAN1, ZNF146, ZNF148, ZNF197, ZNF22, ZNF267, ZNF268, ZNF274, ZNF280D, ZNF32, ZNF397, ZNF428, ZNF444, ZNF511, ZNF518A, ZNF521, ZNF524, ZNF554, ZNF566, ZNF580, ZNF581, ZNF770, ZNF800, ZNF836, ZNHIT1, ZNHIT3, ZNRD2
Column: jciinsight-9-171821-s098.xlsx-LECVII_cluster7_markers-Unnamed_0

Genes (1584): AAMDC, AAMP, AARS1, AATF, ABCF1, ABCF2, ABHD17A, ABRACL, ACADVL, ACAT2, ACBD6, ACIN1, ACOT7, ACOT9, ACSL3, ACTB, ACTL6A, ACTN1, ACTN4, ACTR3, ACTR6, ADAM10, ADAR, ADD1, ADGRG1, ADGRL4, ADH5, ADIRF, ADISSP, ADM, ADSL, ADSS2, AFDN, AFMID, AGK, AGPAT2, AIMP1, AIMP2, AK2, AK6, AKAP12, AKAP9, AKIP1, AKR1B1, AKT1S1, AKT2, ALDH1A3, ALDH7A1, ALDH9A1, ALDOA, ALG2, ALG3, ANAPC11, ANAPC16, ANAPC7, ANGPT2, ANKH, ANKRD11, ANKRD28, ANP32A, ANXA1, ANXA2, ANXA5, AOPEP, AP2A2, AP2B1, AP3D1, APIP, APMAP, APOBEC3C, APOL2, APP, ARF4, ARF6, ARHGAP18, ARHGAP29, ARHGDIA, ARHGEF1, ARHGEF10, ARHGEF12, ARID5B, ARL1, ARL6IP1, ARL6IP4, ARL6IP5, ARL6IP6, ARLN, ARPC4, ARPC5, ARPC5L, ASAH1, ASAP1, ASF1A, ASL, ASNS, ATAT1, ATF6, ATIC, ATL3, ATP1A1, ATP1B1, ATP1B3, ATP5F1B, ATP5F1C, ATP5F1E, ATP5MF, ATP5MJ, ATP5MK, ATP6V0E1, ATXN10, AURKA, AURKB, AXL, B4GALT1, BABAM2, BAG3, BAX, BBX, BCAP31, BCAR3, BCAS2, BCL7C, BCR, BDP1, BECN1, BET1, BFAR, BID, BIN3, BIRC5, BLCAP, BLMH, BLOC1S1, BLOC1S4, BMP4, BMPR2, BNIP1, BNIP3L, BPHL, BRCC3, BRI3, BRIX1, BROX, BSG, BTG3, BUB3, BUD23, BZW1, BZW2, C14orf119, C19orf33, C1D, C1GALT1C1, C1orf56, C2orf68, C6orf62, CACYBP, CALCRL, CALD1, CALHM2, CALM2, CALR, CALU, CAMLG, CAMTA1, CAP1, CAPN2, CAPNS1, CAPZA1, CAPZA2, CAPZB, CARS1, CAT, CAV2, CBFB, CBX6, CCDC107, CCDC127, CCDC28A, CCDC28B, CCDC43, CCDC47, CCDC71L, CCDC85B, CCDC9B, CCN2, CCNA2, CCNB1, CCNB2, CCNI, CCNL1, CCNQ, CCNYL1, CCT2, CCT3, CCT4, CCT5, CCT6A, CCT7, CCT8, CD164, CD34, CD36, CD40, CD44, CD74, CD81, CD9, CDC123, CDC20, CDC26, CDC27, CDC42, CDC42EP5, CDC42SE1, CDC42SE2, CDCA3, CDK1, CDK16, CDK2, CDK2AP2, CDK4, CDKN3, CDV3, CENPE, CENPF, CENPN, CENPT, CEP78, CERS2, CETN3, CETP, CFDP1, CHCHD1, CHCHD10, CHCHD2, CHMP1A, CHMP2B, CHMP4B, CHMP5, CHP1, CHPF, CHTOP, CHURC1, CIAO1, CIAO2B, CIB1, CIBAR1, CINP, CIRBP, CISD3, CKAP2, CKAP2L, CKS1B, CKS2, CLEC14A, CLINT1, CLPTM1, CLTB, CMTM7, CNDP2, CNIH4, CNOT9, CNP, COL18A1, COL4A1, COL4A2, COL6A2, COL9A3, COMMD1, COMMD2, COMMD6, COMT, COPB2, COPE, COPG1, COPRS, COPS3, COPS6, COPS7A, COPS7B, COPS8, COTL1, COX5B, COX8A, CPNE8, CRACR2B, CRAT, CREG1, CRIPT, CSDE1, CSNK1A1, CSRP2, CSTPP1, CTBP2, CTDNEP1, CTHRC1, CTNNB1, CTNND1, CTPS1, CTSA, CTSC, CTSD, CTSL, CTSZ, CTTN, CUX1, CXCL8, CYB561A3, CYB5R3, CYBA, CYCS, CZIB, DAD1, DAP, DAXX, DBN1, DCAF11, DCAF13, DCBLD2, DDIT4, DDOST, DDX1, DDX11, DDX18, DDX19B, DDX24, DDX27, DDX41, DDX49, DDX5, DDX52, DDX54, DDX56, DDX6, DEGS1, DEMA1, DENR, DEPDC1, DEPP1, DERL1, DESI2, DEXI, DGCR6L, DHFR, DHPS, DHX29, DIPK1B, DKK3, DLD, DMAC2, DNAH14, DNAJA1, DNAJA2, DNAJB1, DNAJB11, DNAJB9, DNAJC15, DNAJC21, DNAJC7, DNMT1, DNMT3A, DNTTIP1, DPAGT1, DPM1, DRG2, DST, DSTN, DTD1, DUSP14, DUSP4, DUSP6, DUT, DYNC1LI1, EAPP, EBP, EBPL, ECE1, ECHDC1, ECI1, ECM1, ECSIT, EEF1B2, EEF1D, EEFSEC, EFHD2, EFTUD2, EGFL7, EGLN2, EGR1, EID1, EIF1AX, EIF1B, EIF2B2, EIF2B4, EIF2S1, EIF2S2, EIF2S3, EIF3F, EIF3I, EIF3K, EIF3M, EIF4A1, EIF4A2, EIF4A3, EIF4B, EIF4E2, EIF4H, EIF5A, EIF5B, ELAC2, EMC1, EMC6, EMC8, EMP1, EMP3, ENO1, ENSA, ENTPD6, EPAS1, EPHA2, EPN1, EPS8, ERGIC3, ERICH1, ERLEC1, ERP29, ERRFI1, ESF1, ETFB, ETHE1, ETV5, EWSR1, EXD3, EXOC3L1, EXOC6, EXOSC6, EXOSC8, EXT2, EZH2, FABP5, FADS1, FAM120A, FAM133B, FAM204A, FAM3C, FAM43A, FAM76A, FAM89B, FANCA, FANCD2, FAR2, FARSB, FASTKD2, FBXO3, FBXO32, FBXW5, FDPS, FDX2, FEZ1, FH, FHL2, FHL3, FIBP, FJX1, FKBP1B, FKBP4, FKBP8, FKBP9, FLOT1, FLOT2, FLRT3, FLT4, FNBP1, FNTA, FOSL1, FRY, FSCN1, FSD1, FSTL1, FTH1, FTSJ3, FUCA2, FYN, FYRD1, G6PD, GALE, GALK1, GALNT18, GANAB, GAP43, GAPDH, GAS6, GASK1B, GCSH, GDF15, GDI2, GET1, GET3, GGH, GGNBP2, GHITM, GJA1, GLCE, GLG1, GLO1, GLRX2, GLUL, GNAI2, GNAS, GNG11, GNG5, GNL1, GNL2, GNL3, GOLGA7, GOLIM4, GOLM2, GOLT1B, GOT1, GPAT4, GPBP1, GPN1, GPN3, GPR137, GPS1, GPX8, GRB10, GRPEL1, GSN, GSTZ1, GTF2H5, GTF3C6, GUK1, GUSB, GYG1, GYPC, H2AJ, H2AX, H2AZ2, H4C3, HACL1, HADHA, HAT1, HAUS1, HAX1, HCFC1R1, HDAC1, HDAC2, HDDC2, HEBP1, HEBP2, HERC1, HERPUD2, HES4, HEXB, HEY1, HIBADH, HIGD2A, HIKESHI, HJURP, HLA-A, HLA-B, HLA-C, HLA-DRA, HLA-DRB1, HLX, HMGA1, HMGA2, HMGB1, HMGB2, HMMR, HMOX2, HNRNPA1, HNRNPA2B1, HNRNPA3, HNRNPDL, HNRNPH1, HNRNPH3, HNRNPK, HNRNPLL, HNRNPM, HNRNPR, HNRNPU, HOXB6, HOXB7, HPS1, HRAS, HSD17B11, HSD17B4, HSP90AA1, HSP90AB1, HSP90B1, HSPA1A, HSPA4, HSPA5, HSPA8, HSPA9, HSPD1, HSPE1, HTATIP2, HTATSF1, IAH1, IDH3A, IER2, IER3IP1, IFI16, IFNGR1, IFRD1, IFT25, IGF2BP3, IGFBP3, IGFBP4, IGFBP5, IGFBP7, IK, IL11, IL13RA2, IL6ST, ILF3, IMMT, INTS11, IQCK, IQGAP3, IRAK1, IRF2BPL, ISG15, ISOC2, ISYNA1, ITGA1, ITGA10, ITGA3, ITGA6, JAK1, JKAMP, JTB, JUNB, JUND, JUP, KCNG1, KCNK6, KCNN4, KCTD12, KCTD20, KCTD5, KGD4, KIAA2013, KIF1C, KIF20B, KIF22, KIF23, KLC1, KLF3, KLHDC2, KLHL5, KMT2E, KMT5A, KNSTRN, KPNA2, KPNA4, KRR1, KRT8, KTN1, LAMA4, LAMC1, LAMTOR1, LAMTOR3, LAP3, LAPTM4A, LAPTM5, LAYN, LDHA, LDHB, LEO1, LETM1, LGALS3, LIF, LIG1, LIMCH1, LIPA, LITAF, LMNA, LMNB1, LMNB2, LOXL3, LOXL4, LPP, LRPAP1, LRRC75A, LRRC8A, LRRFIP2, LSM1, LSM3, LSM7, LUZP1, LY6E, LYAR, LYPLAL1, LYRM2, LYRM4, LZTS2, MAD2L2, MAF1, MAGED2, MAGEF1, MAGOH, MAGOHB, MALL, MAN1A2, MAOA, MAP1B, MAP2K1, MAP2K2, MAP2K7, MAPRE1, MAST4, MBNL1, MBOAT7, MCM3, MCM5, MCM6, MCM7, MCRIP1, MDH1, MDM2, MEA1, MECR, MED27, MELK, METRN, METTL23, MFAP1, MFNG, MFSD1, MFSD12, MGP, MGST1, MGST3, MIDN, MIEF1, MIF, MIF4GD, MIS18A, MIS18BP1, MITD1, MIX23, MKI67, MKKS, MLLT11, MMP14, MMP2, MMRN1, MOAP1, MOGS, MORF4L2, MPC2, MPST, MRFAP1, MRGBP, MRM2, MRPL11, MRPL13, MRPL16, MRPL17, MRPL21, MRPL33, MRPL35, MRPL40, MRPL41, MRPL51, MRPL54, MRPL55, MRPL57, MRPS10, MRPS14, MRPS16, MRPS17, MRPS22, MRPS25, MRPS27, MRPS5, MRPS6, MRTO4, MSL3, MSN, MSRB3, MSTO1, MT-ATP6, MT-CO1, MT-CO3, MT-CYB, MT-ND2, MT-ND3, MT-ND6, MT1E, MT1X, MT2A, MTDH, MTERF3, MTUS1, MVD, MXD4, MYC, MYCBP2, MYH9, MYL9, MYO1C, MZT2A, MZT2B, NAA38, NACA, NAP1L1, NAP1L4, NARS1, NASP, NBDY, NBEAL1, NCAPH2, NCK1, NCSTN, NDC80, NDUFA1, NDUFA5, NDUFA9, NDUFAF8, NDUFB7, NDUFS2, NDUFS4, NEDD8, NELFCD, NES, NETO2, NFATC1, NFE2L1, NFE2L2, NFIB, NFIC, NFYC, NGFR, NHERF2, NIBAN2, NICOL1, NID1, NIPAL3, NIPSNAP2, NKAP, NME1, NMI, NMRAL1, NMT1, NMT2, NOB1, NOC2L, NOL11, NOL12, NOP2, NOP53, NOP56, NPDC1, NPM3, NPRL3, NQO1, NR2F1, NR2F2, NRP2, NSDHL, NSFL1C, NSMCE2, NSMCE4A, NSRP1, NTMT1, NUBP2, NUCB1, NUCLEOLIN, NUDC, NUDT14, NUP155, NUP42, NUP54, NUP93, NUSAP1, NXN, OAZ1, ODC1, OGG1, OLA1, OPTN, ORAI1, ORC6, OS9, OSBPL8, OST4, OTUB1, OXA1L, P4HA2, P4HB, PA2G4, PABPN1, PAFAH1B1, PAICS, PALMD, PAM, PAPSS1, PARP2, PAWR, PBDC1, PBK, PCBD1, PCBP4, PCID2, PCMT1, PCNA, PCOLCE, PDAP1, PDCD6, PDCD6IP, PDCL, PDHA1, PDIA3, PDIA4, PDIA6, PDLIM1, PDPN, PEBP1, PEF1, PELO, PEPD, PERP, PFDN2, PFKL, PFKP, PFN2, PGD, PGK1, PGP, PHACTR2, PHACTR4, PHB1, PHF20L1, PHGDH, PHKG1, PHLDA1, PHLDA2, PIAS4, PIEZO1, PIEZO2, PIF1, PIGT, PIR, PKM, PLAT, PLAUR, PLEKHB2, PLIN2, PLK1, PLK2, PLOD1, PLOD2, PLOD3, PLPP1, PMAIP1, PMF1, PMP22, PMPCA, PMPCB, PMVK, PNKD, PNO1, PNPLA2, POLD2, POLR1D, POLR2F, POLR2G, POLR2L, POLR3C, POLR3G, POLR3K, POP4, POP5, POR, PPA1, PPAN, PPDPF, PPIA, PPIE, PPIG, PPIH, PPIL1, PPP1CA, PPP1CB, PPP1CC, PPP1R13L, PPP1R14A, PPP1R14B, PPP1R16B, PPP1R18, PPP2CB, PPP6C, PRADC1, PRC1, PRCP, PRDX1, PRDX3, PRKCSH, PRMT1, PRNP, PROX1, PRPF31, PRR11, PRRC2A, PRXL2A, PSAP, PSAT1, PSIP1, PSMA1, PSMA3, PSMA4, PSMA5, PSMB1, PSMB2, PSMB3, PSMB4, PSMC1, PSMC2, PSMC3, PSMC4, PSMC5, PSMC6, PSMD1, PSMD11, PSMD12, PSMD13, PSMD14, PSMD2, PSMD3, PSMD4, PSMD6, PSMD7, PSMD8, PSME1, PSME2, PTBP1, PTEN, PTGES3, PTOV1, PTP4A1, PTP4A3, PTPN18, PTPRE, PTPRS, PTRHD1, PUF60, PYGL, PYM1, PYURF, QSOX1, R3HDM2, RAB10, RAB11A, RAB32, RAB7A, RACK1, RAD21, RAD23A, RAD51C, RALB, RALBP1, RAMP1, RAMP2, RAMP3, RAN, RANBP1, RANBP3, RAP1GDS1, RASIP1, RBBP7, RBM17, RBM42, RBM6, RBM8A, RBP1, RBX1, RCAN1, RCL1, RCN1, RCSD1, RDH11, RECQL, REEP5, REL, RFC1, RFC2, RGCC, RGS16, RHBDD2, RHOA, RHOBTB3, RHOC, RHOD, RIC8A, RIMKLB, RIN2, RIPK2, RMDN1, RNASEH2A, RNASEH2C, RNF216, RNF8, RNH1, RO60, ROCK2, RP9, RPA3, RPF2, RPL10, RPL10A, RPL11, RPL12, RPL13, RPL13A, RPL15, RPL18, RPL18A, RPL21, RPL23, RPL23A, RPL26, RPL26L1, RPL27A, RPL28, RPL29, RPL3, RPL30, RPL31, RPL32, RPL34, RPL35A, RPL36, RPL36A, RPL36AL, RPL37, RPL37A, RPL38, RPL39, RPL41, RPL5, RPL6, RPL7, RPL7A, RPL8, RPL9, RPLP1, RPLP2, RPN2, RPP25, RPS10, RPS12, RPS13, RPS14, RPS15, RPS15A, RPS16, RPS18, RPS19, RPS2, RPS20, RPS21, RPS23, RPS24, RPS25, RPS26, RPS27, RPS27A, RPS27L, RPS28, RPS29, RPS3, RPS3A, RPS4X, RPS6, RPS6KA3, RPS7, RPS8, RPS9, RRM2, RRP36, RRP7A, RSBN1L, RSL24D1, RSRC1, RTCB, RTF2, RTN4, RUFY1, RUVBL1, RUVBL2, RWDD1, S100A11, S100A6, SAE1, SAFB, SAMM50, SAP30BP, SAR1A, SAT1, SAV1, SCD, SCNM1, SCOC, SCPEP1, SDC4, SDF2L1, SDF4, SDHB, SDHC, SEC13, SEC14L1, SEC23B, SEC63, SELENOH, SELENON, SEMA3B, SEMA7A, SERF2, SERINC2, SERINC3, SERPINB9, SERPINE1, SERPINE2, SERPINH1, SESTD1, SET, SETD5, SF1, SF3A3, SF3B1, SF3B2, SF3B4, SF3B5, SFPQ, SFRP1, SFXN1, SGCB, SGO2, SH2B3, SH3BGRL3, SH3KBP1, SHC1, SHCBP1, SHKBP1, SIGMAR1, SIVA1, SKIL, SLC12A2, SLC12A9, SLC14A1, SLC20A1, SLC25A11, SLC25A13, SLC25A29, SLC25A37, SLC25A6, SLC35D2, SLC35H1, SLC38A10, SLC39A3, SLC39A6, SLC3A2, SLC41A3, SLC43A3, SLC50A1, SLC5A6, SLC66A2, SMAD1, SMC4, SMIM12, SMIM29, SMS, SMTN, SMU1, SNAP29, SNAPC2, SND1, SNF8, SNRNP27, SNRNP40, SNRNP70, SNRPA1, SNRPB2, SNRPC, SNRPD2, SNRPD3, SNU13, SNW1, SNX2, SNX3, SOD1, SON, SORBS2, SOX10, SOX11, SOX7, SPARC, SPC24, SPCS2, SPHK1, SPRY1, SPTBN1, SQSTM1, SRGAP2B, SRI, SRP54, SRP68, SRPK1, SRPRB, SRPX, SRRM2, SRSF2, SRSF3, SRSF6, SRSF7, SS18, SS18L2, SSB, SSBP1, SSNA1, ST13, ST3GAL4, ST8SIA5, STAU1, STC1, STING1, STIP1, STK16, STK17A, STK24, STMN1, STN1, STOML2, STRA6, STRAP, STT3A, STT3B, STX10, SUCLA2, SUCLG2, SUGT1, SUMF1, SUMF2, SUPT16H, SUPT7L, SURF1, SUZ12, SVBP, SYNC, SYPL1, TACC3, TADA3, TAF10, TAF12, TAF6, TAF7, TAGLN2, TAGLN3, TALDO1, TAOK3, TAP2, TARS1, TAX1BP1, TAX1BP3, TBCA, TBL3, TCEA2, TCEAL9, TCF4, TCF7L1, TCP1, TCTN3, TEAD4, TECR, TEDC1, TERF1, TERF2IP, TEX30, TFAP2C, TFF3, TFG, TFPI2, TGFB1, TGFBI, TGFBR2, TGM2, TGOLN2, THAP1, THAP2, THEM4, THEM6, THRAP3, TIMM10, TIMM13, TIMM17A, TIMM21, TIMM44, TIMM50, TIMP3, TINAGL1, TIPIN, TIPRL, TJP2, TKT, TLE5, TLK1, TLN1, TM2D1, TM2D2, TM4SF1, TMA7, TMBIM6, TMCO1, TMED3, TMED4, TMED9, TMEM109, TMEM14A, TMEM161A, TMEM18, TMEM204, TMEM205, TMEM248, TMEM256, TMEM33, TMEM44, TMEM80, TMEM88, TMSB10, TMSB4X, TMX2, TNFRSF12A, TNFRSF1A, TNFRSF21, TNPO3, TNRC6B, TOLLIP, TOMM22, TOMM34, TOMM40, TOMM70, TOP1, TOP2A, TOR1AIP2, TP53, TPGS2, TPI1, TPM2, TPM3, TPM4, TPST1, TPT1, TPX2, TRA2A, TRA2B, TRAF7, TRAM1, TRAP1, TRAPPC2L, TRAPPC3, TRIAP1, TRIB3, TRIM25, TRIM28, TRIM38, TRIM8, TRIOBP, TRIP10, TRMT1, TRUB2, TSC22D1, TSEN34, TSFM, TSN, TSPAN15, TSPAN17, TSPAN18, TSPAN4, TSPAN6, TSR3, TTC19, TUBA1A, TUBA1B, TUBA1C, TUBA4A, TUBB, TUBB2B, TUBB4B, TUBB6, TUG1, TXNDC9, TXNL4A, TXNRD1, TYMS, UAP1, UBA1, UBA2, UBA52, UBA6, UBB, UBC, UBE2C, UBE2D2, UBE2G2, UBE2J2, UBE2M, UBE2N, UBE2Q1, UBE2R2, UBE2S, UBE2T, UBE2V2, UBXN1, UBXN2A, UBXN4, UBXN6, UCHL1, UHRF1, UNC50, UQCC1, UQCRB, UQCRC2, UROS, USB1, USP13, USP22, USP34, USP5, UTP11, UTP18, UTP4, UXT, VAMP3, VAMP5, VARS1, VASP, VCL, VCP, VDAC3, VKORC1L1, VMA12, VMA21, VMP1, VPS25, VPS28, VPS29, VPS72, VRK2, WASF2, WDR12, WDR18, WDR26, WDR41, WDR43, WDR46, WDR54, WDR77, WLS, WTAP, XBP1, XRCC1, XRCC5, XRCC6, YARS2, YBX3, YIF1A, YPEL3, YPEL5, YWHAE, YWHAZ, YY1, ZCCHC10, ZFR, ZNF207, ZNF581, ZNF706, ZNG1A, ZNRD2
Column: jciinsight-9-171821-s098.xlsx-MELANOMAII_cluster8_markers-Unnamed_0

Paper: PMC10906450 (part 2 of 4)
